Paper: PMC9932117
Gene lists read by software from the paper's tables and supplementary files (Rummagene). Names were converted to human gene symbols, whatever the organism studied; row order is not kept.

Column: mmc1.docx-1-Gene_1
Genes (9): CAT GAPDH GCG HSPA1A MUC2 NOX1 NOX4 OCLN SOD1
